Paper: PMC9297641 (part 45 of 92)
Source: Rummagene, which extracts columns of genes from supplementary tables. Genes are given as human symbols even where the study used another organism, and not in the table's order.

Column: 12920_2022_1306_MOESM3_ESM.xlsx-GO_gene_sets_used_in_the_GSEA-Unnamed_106
Caption: Additional file 3. GO and KEGG gene sets used in the GSEA
Genes (1257): PVALB, SPTB, RAB23, NKX3-1, FLCN, PKD1, SLC9A7, TRRAP, ALDH18A1, PTGER4, PTPRR, POLD1, KRAS, HYAL3, CDC23, PBX1, ABCB10, PSMB10, SRC, AURKB, TMSB4X, PAFAH1B1, KATNAL2, AZGP1, TNNT3, LAMA2, TFDP2, PDE6H, FANCD2, NUP107, SMARCA4, CCL23, NCF1, IFNG, RHBDD1, UBE2V1, PSMC4, CNTNAP2, DKC1, EXOSC2, PARP6, HSPA1A, PEX3, SMARCD1, HNF4A, LRRK2, NCAPG2, COL11A1, SRI, ULK3, L2HGDH, IK, USP13, P2RX3, CILP, LPL, GDF9, USP7, SLC24A3, RNF6, HERC1, IGFBP2, ACD, LRTM2, NUSAP1, SLC25A23, CLN8, PSAT1, EHMT1, MAGEA3, DOCK5, HMGCS2, OR5M3, CCL4, CD207, GPC4, ABCG1, CCL2, MYH9, DLL1, PTPRC, PSMA1, NSF, HCK, PBK, TAOK1, NR1D1, PRKCG, PITX2, FASTKD3, LXN, FLT3, ATM, CEACAM1, ABCD1, CD40LG, MAPK10, PTPN11, DNAH1, RGPD2, PPP1R3D, ARFGAP3, ERCC4, EFNB1, STYX, AP3M1, PSMA5, POLR1C, SETDB1, MED25, NMB, MAPK1, ATF4, GOSR2, FBXW7, PTPRA, HK1, PRELID1, GRIN2A, SLC10A7, EED, ALS2, GABARAPL1, NDUFB11, PRKACA, ANXA6, PPP1R3E, EHD3, CAV1, SLC38A2, PLD1, DLEC1, SPRY4, POMGNT1, BIN1, NSUN7, CFLAR, SGCA, CCDC28B, IDUA, RAD52, SMARCA2, DALRD3, TGIF1, PANK4, C1R, COMT, TJP3, NCSTN, HIP1, NDUFA9, MYLK, ELOVL5, ZRANB3, PIK3C2A, AKR1D1, GLRA1, WAC, SLC4A11, COLEC11, LRP3, IL1RAP, FBXL5, CHD4, TFAP2A, MECP2, LDHC, PICALM, CACNA1A, HSPB1, SEMA5A, SLC35A3, RUNX2, ANXA1, PAK1, PPP1R13B, IFI16, CRIPT, IRGM, GAA, HLA-DRB1, MIF, PRKAR2A, TRAT1, FURIN, RIPK2, EXT2, ZNF687, HMGB1, IVD, PIP5K1B, KIFC2, POLG, IGBP1, UCP3, CASP8, PSMD6, CD2AP, MMP8, WNT7A, HAP1, MDK, PCBD1, KRT15, CNOT7, MAPK11, MICAL1, IL15, TREML1, DVL3, SERTAD2, PTCH2, STAT2, BMP2, ASAH2, LCP1, PTPRS, ARL2BP, FUT5, ASXL2, SOD1, TRAF7, EXOSC8, RASA1, MAGEC2, XYLT2, PKD1L3, NEFL, KRTAP12-4, SMAD4, RFC2, IL4R, ANAPC5, ERCC5, BCS1L, KIF23, BTD, CD74, CRELD1, PTPRJ, SHH, IL18, RFC1, CROT, DMPK, TOE1, SAMSN1, STAT4, BCL10, PMP22, RBM10, RAP1A, RAD51, NONO, PDSS2, POLH, SMG7, GAL, PFDN2, NDUFA1, NMT1, NLE1, RPL7, PPP1R15A, COL4A4, APTX, ITGA5, TRPM2, RSAD2, TRAPPC1, SIN3A, MMP9, CRKL, ISL1, KCTD7, ZBTB17, PLP1, KRTAP9-2, RAC1, ACTG1, BAG3, LCK, BRAF, F7, MRPL47, PAK2, SLC5A5, IRAK1, BCL11B, RPL5, SCO2, GOLGA7, OXSR1, RAB3A, NDE1, PRKD2, MYO5A, FOXF1, KDR, NANS, TBCD, MRPS16, WDR19, TGFB1, NDEL1, FOXC2, LMNA, RAD21, UBE2N, AHCY, NR3C1, CD36, MAB21L2, RPH3A, ATG5, CDCA7, ITIH5, ANXA4, SDHB, PER1, FASLG, LAMB2, DNAJC13, CD4, STS, RELB, ECEL1, TLR3, SUPV3L1, IFT52, GATA3, RPL23, JAK2, DNASE1L3, GNPAT, RECK, TLR2, ALOX15, TMEM70, HAVCR2, CITED2, GHSR, THOC1, BBS4, GMNN, PCSK9, TAF1, CLIC2, TCF3, PRDX2, TERF2, PIGG, HYLS1, RNF113A, RTF1, SPAST, VPS54, TMEM126B, TWIST1, FCF1, MATR3, ZNF502, NDUFS3, RABEP2, GPC5, PSMD12, TULP3, CACYBP, STXBP6, CCL3L1, AACS, SET, NME1, GRIN2B, MAN1B1, DHCR7, HOXA9, SMOC1, SOS1, STAT3, CCR2, SKIC2, RGS12, HDAC8, HMGCR, S100A9, SAR1B, ZMYND10, KIF21B, KLF13, GSK3B, P2RX1, TXNDC8, DHDDS, VPS29, TFRC, IFITM5, ACSS1, ATP2A1, MTAP, GOLGA4, CHD8, RPA2, NUPR1, CDKN2B, ISG15, TRAPPC2, MAP2K1, RHOA, NDUFV1, TACR3, SPRED1, FOXP1, OVOL2, USP30, TRIM39, SBF2, XPO1, HOXD13, SIRT1, RORA, KCNG2, CPT2, IFNA16, NFKB2, SGCG, SOX10, SUMO4, ALOXE3, ESR2, IL10, ARMC10, OSTM1, SUMO1, NF1, UPP1, RPS19, PSMA6, SFXN1, HOXD3, SMAD3, RASIP1, AXL, NODAL, RPL13A, MARS2, GLRX, MYH11, ODAD4, GLI3, CCM2, BMPR1A, ATP8A2, RYR3, ETFDH, NOVA2, RANBP2, BCAP29, SMPD3, NDUFS1, MTHFR, MAP1A, PTPRK, MAF, ACVR2A, IDH3A, HNMT, MAP3K11, SESN1, MNAT1, TSC2, DOCK8, C3, KCNK13, DPP9, GABRG2, ABL1, PPFIA3, ASPM, GPX1, CPNE1, PLEKHN1, LZTFL1, USP47, DYNC1H1, PPOX, GOLGA2, KIF5C, TBC1D22A, HAO2, MCM3AP, RNF111, PTK7, ALG12, ADIPOQ, ABCC3, ZBTB20, FADD, CRYBB2, CXCL6, VAMP2, MYOG, DDHD1, TCF4, MAP3K7, CASP3, MAP1B, ASNS, TBX15, NHLRC2, YWHAH, CDC20, SCRT2, GBA1, JAG1, NDUFS7, ATP6AP2, SLC44A1, PIK3CA, MBD5, C1QBP, PLA2G10, DDX6, RAD51C, SEMA7A, PEX6, PRNP, PPHLN1, TUBB3, TGFBR1, ATP2B4, SURF1, NPY1R, PIGY, KCNMB1, TREX1, PCBP4, STX10, SLC4A2, BBS9, ZBTB7A, RELA, OR5D16, MYH4, ABCC9, PABPN1, SNRPG, GRIK5, NF2, MYO5B, ESRRG, FTSJ1, OPN1SW, CXCR4, LYN, SMPD1, RNF43, CD79A, CD84, SNW1, APOA2, PIM1, ETNK2, CD209, TRPV6, NOG, PRMT6, MED12, EIF2S3, RPLP0, DYRK1A, TIE1, AVP, ATP6V1E1, GSK3A, HSF1, TIAM1, NUP85, TFDP1, PAWR, BUB3, HIF1A, MAPRE1, PRKCD, LGALS3, GEMIN5, NSUN2, PAX2, MIPEP, IGFBP4, CCL20, ATP6V1F, ASCC1, STAC2, IGHMBP2, AQP1, SIL1, DCHS1, MEN1, NFKBIB, CPSF3, CDH1, FCAR, MAB21L1, HLA-DPA1, TSPY2, ARHGAP30, KLKB1, GALNT2, PRKCI, SREBF1, SHROOM4, GTF2H5, LRRK1, NDN, PPP2R1A, FGFRL1, DPAGT1, SERPIND1, MADD, LILRA5, LGMN, PSMB1, EIF2AK1, GART, PQBP1, CDKN2A, PDPK1, CD6, DCLRE1C, SIRT6, EP300, ARFGAP1, NR1H2, SIRT7, FBXL4, APRT, TTC12, PDHA1, TTF2, GLUL, APOA1, STK32B, CDC42, OCIAD1, TSPAN33, ARRDC4, MVK, PPP1R9B, SDHD, ABCG8, TNFRSF1A, C19orf12, PYGL, MGAT2, ANAPC11, NHERF1, CCNY, MLH1, NNT, FRMD4A, LAPTM4B, DYSF, OR5L2, FOXP3, HLA-B, LIPT1, MAN2A2, NTRK2, TRAF6, TMEM38B, PRC1, PAX4, SLC25A24, NOTCH2, MAP2K5, SEC61A2, NUP54, ZNF568, TAF10, OPN3, NOL3, CTCF, EXT1, RPS3, NDUFB3, HBA1, SPO11, C17orf58, MBTPS1, SRGAP2, CHST11, MYF5, RAB11FIP5, B3GAT3, ELMOD2, ATP6V1B2, STAMBP, DEGS1, GJB3, SLC39A8, SCN3A, TNFAIP3, VRK1, XYLT1, SRM, ITGB2, ABCA5, GTSE1, TAF12, ABHD10, SLC26A11, CREBBP, PPM1G, STT3B, FGF19, GJB1, GATA1, SLC6A8, KCNN2, ISG20, PSAP, SMARCA5, PUM2, OGT, IGF1, NFKB1, CLCN4, PML, MASTL, IDH1, HCCS, ZDHHC6, RIMS3, GCSH, RPL10, OR2A1, STK3, MSH6, IL6, AKT1, FUT8, HLA-DQA1, IFT80, LGR5, MYO18A, PGK1, CLTC, RGS2, SLC9A6, RPLP1, FPR1, CPNE3, SMAD6, ARHGAP24, BCL11A, PRX, STXBP2, TYMS, KCNJ8, ALX3, CBFB, SYP, TPM1, GNA14, RPS27A, PDE3A, ZNF580, SLC17A5, GABRD, DLAT, FRMPD4, TRMT1, AIP, FOXB1, DST, STXBP1, USP27X, TNR, ITGA2, DHX37, MEF2C, PSME4, PTEN, GEMIN4, SMS, PPP1R16B, SASH1, IRF7, GGCX, SVIL, PHF8, BCAS3, MON1A, POMT2, FLII, ENY2, TNFAIP1, RFX3, TNFRSF1B, BDKRB1, JUN, PRKCZ, MRPS21, SLC26A1, PTGER3, TSG101, NLGN1, MRAS, PSMB9, MBTPS2, SQSTM1, BRCA2, HLA-DQA2, NR0B1, DYNC2LI1, WDFY1, IFT57, CCL3, LTA, ACTN4, PYGB, YWHAE, NXN, NUP88, HMGA1, RAB21, ZCWPW1, METAP1, LTF, CSNK2A1, SMAD7, PTK2B, XRN2, NRAS, GMFG, SRF, TSFM, PTAFR, MUC16, ROCK2, P2RY6, TAF6, PRKCE, TUBB2B, CCNB1, RAB11B, LRP1, PHPT1, DUSP6, AP4S1, NME2, BID, CASK, ZFYVE19, DMXL2, PKP1, CD28, MAP2K2, TRPV4, CHRNG, LMAN1, GABRB3, CAMK2D, MLX, UMOD, MORC2, CENPF, GSTP1, OTX2, TGFA, PPP5C, ATP2A2, IFT172, DENND4C, SMARCAL1, PERP, SPOP, DNAJC5, RIOK2, TNXB, TTYH2, SFTPB, LIMS1, CHSY1, CSTB, PNPT1, NEK2, RALY, STIM1, PEX14, SNAP25, TRPM4, GAS6, LDB2, CBL, MX2, CCNB2, MACF1, PCYT1A, USH2A, ACSM3, SYK, LRRTM3, MPV17, RB1, SIPA1L2, BAX, AIFM1, TBC1D7, GCG, KCNMA1, PKN2, RPL30, PDE6D, PAPSS1, DNAJC15, PLXND1, ALKBH1, CACNA1D, RAB3GAP1, BBC3, SNX10, B4GALT5, LEP, COL5A1, BMP6, TUBA8, CUL4B, BIRC2, KLHL7, IL2RA, PEX12, COL1A2, OR52H1, AGRN, KIF7, ROCK1, TYROBP, RET, TAP1, NDUFB8, ATP8B2, MCCC1, NIN, GMFB, RBM20, USP4, SAV1, STAR, TIMM13, HLA-DPB1, CORO1B, FTH1, ORMDL2, ESPL1, ORM1, RNF125, CRTAM, GLA, RHBDF1, LHPP, FOS, HYAL2, SCRIB, AAAS, TNFRSF4, FZD2, ERCC3, MALT1, ARSA, PRKAG2, OR5B21, RAB30, GRK6, KIT, PRPF8, ATXN10, PSEN1, TRIM35, TRIM32, RIPK1, SPARC, GNS, PSMB3, POLA1, IL6ST, AP3B2, GYG1, TK2, PIAS4, DNAJA3, VASP, HLA-DQB1, B3GALT2, NOS1, RPL31, NHS, LY96, GPR137, ACY1, FCGR2A, ISYNA1, IMPDH1, KL, EDARADD, JPH3, S100A12, SEC61A1, RAC2, ETV6, TNNI3K, RPL11, RPS7, PIGA, USP8, SYT7, EDA, FXYD1, GALT, FOXE1, GPR18, ARG1, RBM4, NTSR1, DOT1L, DNAJC19, JUND, PIGS, MUC1, SCARB1, PSMC5, CHD7, KCNK9, TRNT1, OFD1, ITGB1BP1, SLC25A1, IQGAP1, ANXA2, NEB, MRPL43, SORT1, SERAC1, TRIM62, RARRES2, SYT11, FH, PLSCR3, CFI, STX16, TKT, FLI1, INS, PARS2, CLDN19, ATR, CNKSR2, TUBG2, MYH3, HOOK3, RNASE2, EHHADH, LRP5, UBE3A, ERCC8, GPC3, BRCA1, RHBDD3, WNK2, FZR1, GUCA1A, PIGB, SMC3, PDE4D, METRN, AP3B1, CFHR1, RAB8A, DHFR, TAF5L, FLNB, KIF11, RPP25, SOX15, EXOSC3, ACTB, CHEK2, FXN, ARX, SNX12, ITGA6, FXYD7, UFC1, C3AR1, TNFSF9, NPM1, SLC2A1, POLR2J, IL11RA, SH3TC2, GABRA4, GDAP1, RPS11, CLEC4A, ALDH1A2, KCNAB2, ITGB3, KPNA3, CDH15, DPF2, TNMD, HMBS, PSME2, BCL2, CYP11B2, RPS2, TGFBR2, WDR35, ATP8B1, SCN5A, OPN1MW, DET1, SAMD9, SREBF2, TCF12, BNIP3, DGUOK, ETS1, EHD4, FBXO4, PHF2, MYL2, NTRK1, PCNA, NFASC, FLNA, PYCR1, B2M, HLA-A, FGF13, ZC3H14, TTLL5, NDRG4, LARP7, PKN1, TNFRSF13C, ITGB4, SAMD4B, PPP3CB, CCND1, MRPL33, ABCC6, MAGEF1, TLE2, NUP214, CDC25A, RUNX1, NUP62, SLC35A2, TLK2, FGD3, NGFR, SCARF1, HDAC4, PPP3CA, DNMT3A, TPM2, PEX19, HMGB2, SLC12A4, CERKL, CDKL5, HSPG2, DDX11, TCIRG1, CUBN, MKRN3, PSMD7, ACSL5, LMBRD1, TPX2, PSRC1, NIPBL, FBXW11, GSN, CCR1, PLXNB2, HOXC4, ELN, HOXA7, NANOS1, SMG1, SLC38A5, CAMK2G, PUS1, OSGIN1, NSDHL, COX6B1, TSC1, OR56B1, GPX4, HLA-G, NFIX, CRADD, LARP1, LMAN2L, LETM1, B4GALT7, FKRP, ESRRB, SNCA, GNA11, PSMB4, SDCCAG8, MGST1, GATA2, TRIM52, THBS1, PLAA, THRAP3, KPNA4, EIF2AK3, MYOC, P2RY1, KCNAB1, CXCL11, EPM2A, EFEMP2, IL18R1, GNAO1, AGTPBP1, BMAL1, GFPT1, XK, GLRX2, MAPK9, STOML2, SERPINE1, IGF1R, BMP8B, ALG8, RYR1, PRDM14, VIM, RNASEL, RRBP1, APP, DHODH, VPS13D, PIK3R4, HIVEP2, MYC, BOK, KCNS1, CLDN1, IL12RB1

Column: 12920_2022_1306_MOESM3_ESM.xlsx-GO_gene_sets_used_in_the_GSEA-Unnamed_107
Caption: Additional file 3. GO and KEGG gene sets used in the GSEA
Genes (1262): PEBP1, RPL10, CAPZB, ITPKA, TREX1, LZTFL1, PDK1, FAS, NSD1, APOC1, SPHK2, MPND, SIN3A, GDF5, SNX3, TSPO, PPP1R7, LTA, ERBB4, ADARB1, PAK2, SH3GLB1, CCL21, IRGM, ACSL1, TLR8, IL18, IL12A, NRCAM, MYL2, CSPP1, RPL27A, IKBKG, PAM, KISS1R, B4GALT1, PRKCD, PFDN4, PLXND1, MAPT, HNF4A, SAMD9, CDC16, ANXA8, PGLYRP4, COL6A3, RHOA, NDUFS4, FBXW7, PCCA, IGF1, KCNRG, SCN4B, SREBF1, RPS29, KLHL22, STOML2, HSPD1, PLOD3, SH3BP1, ITGA2, ZWILCH, TIFAB, COL23A1, TOR1B, MFAP4, FDFT1, EIF2AK3, ING5, MYF6, ZNF41, CARHSP1, NDUFS2, EFEMP2, MED18, CHRNG, COQ7, SLC35A2, KCNIP3, KREMEN1, RDX, IGFBP7, HCFC1, NDST4, IGF2R, BBS4, PRELID1, STAC2, ITPR1, FZD5, GALNT9, HLA-C, IL2RB, TNC, PPP1R16A, RBM8A, ITM2B, NDE1, RNF8, EIF2AK2, CC2D1A, RAPGEF1, YTHDF2, CANT1, ABHD1, PQBP1, PALLD, PPP2R5A, GHSR, SEH1L, CNOT6L, ITPKB, KRT1, CFI, KRTAP10-4, MAP2K2, KIF22, CLTC, MALT1, SLC4A7, BUB3, ALX3, BCORL1, NETO2, SLC12A2, MAST2, LGR5, TNFRSF10B, ABCA5, COPG2, RYR1, NSDHL, CAST, CLCN4, NTRK1, IFNA4, NONO, P2RX4, NDUFA11, POMT1, SOD1, PCYT1A, OR52N5, COL6A2, HPGD, ANGPTL2, UBQLN2, MRPL19, FOXRED1, AEBP1, IGHMBP2, RAD51, IL4, RPS6KB1, ZBTB40, BCL10, CEACAM1, CRKL, HDAC1, PSMD13, CABP4, ABCC11, TAF13, BANF1, ZMYND8, VAMP1, GNAS, TFDP3, SHANK3, SCRIB, SRC, RAB14, NEDD4L, RBM10, VRK2, GSTT1, XBP1, HLA-A, PRSS3, CCL25, GBA1, ALG12, EDARADD, CCR1, TICAM1, AHI1, AKT1, BRPF3, NFE2L2, FYN, KLRC1, BAX, RGS2, KCNMB1, CDC25B, OTOF, SULT1A2, XK, B2M, PDCD4, GNMT, SKIC2, ROCK2, PSEN2, APOA2, VAMP3, TARDBP, SLC26A2, RGR, INA, GPX4, WIPF1, PHIP, RNF113A, BECN1, KRT16, CCL2, PSMB5, UCP1, STK4, GAD1, RFC3, COL13A1, C4A, CIDEB, ABL1, PIGK, LEF1, ARX, MAGOH, SEMA3B, RFXAP, ADNP, CFH, CAMK1D, PUM2, HSPA5, ASAH1, DAAM2, CDC42, FCGR1A, AP1B1, IFIH1, ABCB9, UMOD, CALM3, CDH23, PDE8B, ATM, PPM1E, NDUFAB1, MID2, CRELD1, BCL2, ALCAM, ITGB5, SMAD3, PTK2B, BANK1, PGAP1, RPA1, SNW1, PSMD8, GMNN, MTHFD1L, TGFB1, LRP6, HDAC8, CEP76, ALS2, NDEL1, SPAG16, SOCS1, NXT2, DCC, PRKAR1A, ENPP1, EXT2, IL33, PRTN3, DUSP6, PTN, FXR1, AURKA, SYF2, MYSM1, NRGN, OR52K1, PTGER4, PPT1, EHD2, RGS4, ATP6V0C, PIGV, NFKB1, ADAM9, TLK1, KLHL12, SUPT6H, CALM1, SEMG1, YWHAE, GTF2H5, PLD3, INSR, RPS6KA1, PARD6A, NDRG4, HLA-DQA2, NTSR1, KLRC4, KCNJ9, HTRA2, RPL35A, IL19, CCL3L1, TNR, SPTBN2, PSMC6, PTPRJ, MTMR14, PTGDS, SEMA6B, SIRT7, KRAS, RARG, TLR4, NR1H4, TOE1, APC, SPTAN1, DHX16, ANAPC7, FCER1G, GBA2, FLCN, VPS37B, KLK7, ZSWIM6, SENP2, TIMM22, CHCHD2, CTNNBIP1, HLA-DQA1, PEX19, MFAP5, PRELP, SDAD1, NADK, MAPRE3, DIP2B, KCNK9, SMYD3, ADAMTS4, DTNBP1, DYNC1H1, P2RY12, TNFSF12, SLC9A7, SPSB4, NUFIP1, HS6ST1, SPINK2, GUCA1B, RPL27, CTSC, PRKACA, NF2, HLA-DQB1, TAF1, NFE2, ANKZF1, KIF7, LARP1, ATP7A, NPM1, SNX5, FBXW8, SOX4, SYT5, NEK1, PPP3CC, RAF1, BMP6, RPS12, SEMA6D, RSPRY1, KIFC3, EXOSC2, CNGB1, GDF15, NLK, SLC6A6, TSEN34, PIGS, ENTPD7, PHLDA2, SFRP1, TFIP11, GATAD2B, SMARCC2, KRT17, PFAS, CTTNBP2NL, PSMC5, RNF31, HAVCR2, ECEL1, PREX1, KIF5C, TTLL1, SCN1B, MRPL46, IGFBP3, RAP1B, RPS27, BGLAP, SMARCA5, RP9, SLC25A24, WNT2, CIC, ITGB4, BIN1, BMP7, CYFIP2, NPPA, MDH2, FZD2, OR5AR1, GPR132, SIRT2, RTEL1, DPM3, NADSYN1, RPS3A, MADD, SPTBN1, ABCG1, AIG1, STAT2, SARM1, OAZ1, ATG16L1, LDOC1, PHOX2B, FSIP2, PSMF1, SIX4, UBQLN1, NR4A2, NDUFAF1, OCRL, CAT, VEGFA, FMNL3, ALDH1A2, PSMA6, MAG, HSD17B6, TNRC6A, TAF11, MAN2C1, RARRES2, BARX2, CNTNAP1, PLXNB1, INVS, LRRK2, TRAK1, CENPF, GNE, CLCNKA, OBSL1, PIK3C2B, VGLL4, MTMR4, PRKAG3, CD47, VPS33A, TGFBR3, RAB11A, FBXO3, ZNF589, USP9X, HFE, XRCC4, IFT20, PANK2, SPRR1A, HLA-B, SIRT6, RABEP1, HSP90AA1, SYT8, SNIP1, TRAPPC1, DDHD1, IFNG, CD40, LIG4, FXYD6, PEX10, CD177, STAT3, TBC1D22A, CLSTN1, TINF2, PSMD1, GRHPR, TBX22, TRAT1, PARD3, ABCC6, PSMB7, HACE1, RYK, NMNAT2, STAMBP, NUP107, KIF11, ATP10D, NCK2, KRIT1, SLA2, UGCG, AAAS, VPS4A, HAP1, ATRX, POLR2K, IFT80, WNT3, UBB, FLRT2, PSMB4, HOOK3, WDR35, IRAK2, MYH6, FAM111A, EWSR1, AHR, KIF5B, ESPN, LRP12, PKIA, ACTG1, TLR1, PPARA, OR1J1, TRIP11, MTHFD1, SIRT1, PCSK6, FGF17, CLEC4E, EIF2B5, ARF1, ISG20, NMD3, RPLP1, LYN, PLA2G2D, SLC2A5, TFAP4, TTLL3, TAF7, BMP2, INPPL1, PLA2G6, ITPK1, MEGF8, NUP98, CHST3, GSK3B, CACNA1B, BMP3, TRPC1, DICER1, CCL4, RELB, TNNI3, ITGB1, LAMA3, ELOVL1, ANKS6, HMGCL, DPH1, CAPN1, GNPTAB, PAK3, ADA, DSP, PAFAH1B2, YBX1, BCL11B, FANCE, CARD9, SLC13A4, PICK1, RAB26, MTM1, ELN, GLS2, TLE3, MANBA, TRIM54, DOCK8, EPB41L3, TSC2, DALRD3, MAP3K7, SCARB2, HPS4, BMPR2, SYCE1, BAD, GCH1, BFSP2, LIMK1, FOXC1, PSMB2, FKRP, HSPA1B, LCMT1, HTR2A, MAP1LC3A, RPL36, IFI16, TP53, ABCB1, PRCP, AFF4, CD2AP, JAK1, SDHB, NDRG3, SHH, HECW2, RASL11A, MKNK2, SLC22A6, BMPR1A, PHB1, POLR3K, NFKBIE, SLC25A42, GOLPH3L, MUC1, SCNN1B, PIM3, WDFY3, COL7A1, PKHD1, PHGDH, PEX1, KCNN3, GALNS, ATP1A1, TACR3, MGAT5, EDEM1, SYNJ2BP, P2RY1, SFMBT2, RPS17, PITX2, PSMB9, RPL7A, TGM1, ODAD4, BRD1, ALK, VPS41, YWHAG, CXCR4, HEY1, TFDP2, MITF, REEP6, MAP1B, MYOD1, RHOQ, TRIM32, LETM1, USF1, WDR1, NOG, SMAD7, SRY, G6PC1, IDI1, RPS6KA4, ENC1, SYT11, ATAD3A, STIM2, FLNA, PTGS2, AMFR, CTNNB1, TIMM10, FTH1, OPRD1, PSMC1, ENTPD1, NRAS, GPC3, TRMU, GFM1, CDKL5, HDAC9, MNAT1, TRIM34, CLCN7, PEX14, PRRT2, VHL, ACADS, RAB23, SRP14, PGA5, BBC3, TNNT2, TWIST2, EIF4ENIF1, PPP1R8, DIAPH1, RPLP2, FBP1, BTK, VGF, ALOX5, RIPK1, IDUA, BLK, SPATA7, KALRN, CTDP1, NCK1, MAZ, CUL4B, ARHGEF10L, FKBP8, CLN6, B3GAT3, PTPRC, ICAM1, EBP, USP22, SNAP25, PYCR2, ERCC1, SLC25A1, CYP19A1, DHX34, STX11, NUP133, WNT11, OAS1, CARD11, FLNB, STAT6, ARHGEF18, RIPK2, OR5K1, ATXN2, ACAT1, SMC3, PLOD2, HSP90AB1, BID, GNAQ, UBE3A, CYFIP1, ARHGEF9, IDS, WDR26, PIGY, BIRC6, TBC1D10A, DHX37, HHEX, IGFBP5, CCL20, OR4D6, CDT1, ATP1B1, MAML3, ATN1, ACTB, FXYD3, TPM1, CERKL, SNRPN, NTNG2, DNAJC3, ZFP36, ABCC1, VASP, TRIP13, C3AR1, KIF1B, VAV1, UBE2A, GATM, CD96, PNPO, MRPL44, TLR3, DHDDS, POLG2, TERT, SLC26A6, NDUFB5, SLC5A5, NR0B1, TMEM126B, GPC1, DCX, NDUFB8, HLF, TPR, SCMH1, TMEM109, ENY2, PPP1R3F, MAPK1, CCL3, UBE2J1, PSMB10, MORC2, AGPAT2, TBK1, GATA4, UGDH, IL15, IRAK1, JAK2, DYNC2LI1, IFT57, CALCR, ACTN4, RPS28, TRAPPC2, SRD5A1, TOR1AIP1, C9orf78, BAG4, IL6, GRM2, PLK1, ITGAM, LRBA, HMGB1, ERRFI1, RPS19, GATA2, PARN, NSUN5, GJB3, PLCL2, CCND2, PARP10, WNT7A, PRKCQ, PKD2, RASGRP3, PPCDC, PTPRK, CYP17A1, APP, YIF1B, NDUFB11, LMAN2L, HMGA2, HLA-E, SV2A, PPP2R5B, FGF20, RHBDL1, STXBP1, F8A3, CELSR1, MAP2K1, OFD1, CECR2, BICD2, ETS1, DYNC2H1, DPP7, STX1A, PUS3, KIT, PER2, TRPM4, CD36, RSAD2, MIF, RAI1, TMEM47, RPL11, TFAM, PHPT1, SLAMF8, PGM1, PYCARD, IFT81, DBNL, ATP2B4, IFNA21, SNCA, LDHA, NOTCH1, RCBTB1, DPF2, CAV1, ALPL, OR6F1, MAP2K5, CACNA1H, TLN1, SDHA, MID1IP1, CDYL, PTTG1IP, ETV2, ASPH, MAGEL2, AURKB, MMRN2, IQSEC2, COMT, BBS1, SNRPB, DHODH, KISS1, FUT6, GABRD, COQ2, TRPV1, MLLT10, GATA3, FUT8, RASGRP1, ALB, COXFA4, SLC8A3, AKT2, PLD2, LARP7, PIGB, PTPN12, PEX5, GHRL, QDPR, AVPR1A, TSPYL4, TRPM2, SYN2, RAD51C, G3BP2, AKR1B1, USP7, AP4B1, YWHAH, AGTR2, SH2D1A, MRAS, SIGIRR, FOSL2, PIWIL1, TNFAIP3, MTG1, HERC5, PPT2, SVIL, FUS, BMP2K, PGM3, KLF13, AIP, MPO, CBFB, TNFSF18, BBS12, HSPG2, SLC6A20, MPV17, PTEN, PDE4D, ZDHHC9, CDC6, STUB1, LMNA, PIGM, NTRK2, RYR3, PIK3CB, LAPTM5, SOS2, RPL32, CDC73, CAV3, GDNF, MEOX1, GAL, LTBP4, GPR20, EXOSC1, PIK3R1, HCCS, DNM3, TMOD4, YY1, PI3, PAK1IP1, NSUN2, EIF2S3, GMPPB, HOXD4, ARHGAP30, FURIN, RYBP, DYNLT1, ATP6V1G1, RERE, CAMK2G, OR8H3, ERCC4, RET, CEP152, SMO, CEP135, PRKAG2, EIF2AK4, SEMA3E, CDKL3, LAMP1, DYSF, CHMP4C, FCGR2A, CD28, LRP1, DKC1, PSMD12, POFUT3, TNFSF4, PKP1, LYST, DGUOK, IL7, LRRC56, POF1B, RFWD3, WDR19, HK1, S100A8, PITPNM2, DCTN1, SPTA1, DISC1, RUNX2, SYP, PPP3CA, ITPKC, ORMDL1, ATP13A2, SLC37A3, PEX3, NCAPG2, DMXL2, CAV2, ARL6IP1, SLC30A10, IL1RAPL1, PARK7, MECP2, TMBIM1, MTRR, IL12RB1, ITCH, TSLIG3B, AVP, MAP3K12, WNT2B, ARFIP2, OTX1, MAPK10, LEP, CD9, UBE2B, MFHAS1, FANCD2, BNIP3, AIRE, STAR, RAB3GAP1, PEX11B, GSN, CDC42EP4, MYB, RUNX3, EHMT1, B3GALT1, BRCA2, TNF, TTLL5, TMPRSS11F, SET, TRNT1, PGM2, CNOT12, LAMA1, RPL10A, HDAC3, FTO, RPA3, SUCLA2, ACBD5, TCF12, IFT172, BBS2, DNM1L, INCENP, CASP9, NPR2, GSK3A, GABRA5, NPPC, PPP2R3C, COLQ, NNAT, ANTXR1, STAG2, GLRA1, ELAC2, ZHX2, NME2, RUFY3, TFR2, HMOX1, DYRK4, FGL1, MAD2L2, BAP1, DDX54, GPR35, UBTF, KCNJ8, ATP2B3, PTPN11, ATP6V0D1, HMGA1, NPHP1, DYNC1LI1, C4BPA, IKBKB, TTC8, SREBF2, KCNB1, FANCC, LBR, ACIN1, BNC2, HOXB7, KCNK12, HDAC4, CD209, PDE6A, FANCA, LGMN, NF1, CDK10, POLH, STEEP1, SLC6A9, STK11, PROK2, NTN1, PRKAA1, EDN1, MRPL50, RAE1, RTN4R, NSUN4, CUL7, COX10, HOXD3, DNAJC15, STAG1, STXBP3, FBXL4, PIGA, SURF1, EHD3, SMARCD1, FBXL3, IL1B, WDR48, CD3G, FAAH, ATG4C, VRK1, KNTC1, MED12, SLC13A5, IL6ST, CD80, PSMA1, CSNK2A1, SETMAR, CLASP2, EZH2, SLC13A1, ANG, HOOK1, FPGS, EXOSC3, STK39, SNX19, HESX1, COL4A1, F5, RAB5A, CBL, ARRB1, CCNB1, MAP3K15, EXOSC9, PSEN1, AMIGO2, TJP2, FASLG, KCTD17, PPP2CA, CCNE2, NGLY1, KCNAB2, UFM1, PROP1, FAP, RPS3, MYH10, FOXP3, PPM1A, SMG5, TMLHE, LXN, QPRT, PTK2, KCNJ2, KCNS2, CRIPT, RBBP8, PROC, ADAR, VCP, SEC24D, PSMC2, OSTM1

Column: 12920_2022_1306_MOESM3_ESM.xlsx-GO_gene_sets_used_in_the_GSEA-Unnamed_108
Caption: Additional file 3. GO and KEGG gene sets used in the GSEA
Genes (1238): OFD1, ATG5, MAP2K1, TRAF3, STX1A, GAS2L3, IL4, HEBP1, RUNX2, TRAPPC4, PPP1R12A, BIN1, RPSA, KCNIP2, CRNN, AUTS2, ATP7A, PLOD1, ANAPC4, REL, KGD4, MYO1B, STX12, SLC44A1, PCNA, NDN, NDUFS3, SIN3A, PHF1, SMARCD1, TPP2, LATS1, OPRM1, TWIST1, SLC27A6, MAP2K2, SCN5A, KRT16, RPS4X, DIABLO, PRPF31, CHST12, PTPRZ1, CD40, CDC73, ARG1, RUNX1, RIGI, IL6, ANKH, C4A, PAFAH1B1, BRIP1, CHRNA7, VPS35, APH1A, ITGA4, GDF9, SURF1, PIGA, NUP43, TTC8, LEP, SOX18, ZNF687, SMOC1, NSF, SP1, FAM111A, IGFBP7, ZBTB1, ANXA1, TNFRSF1A, VDR, PITPNM2, FIS1, CHMP2A, TCHP, MASP1, PICALM, CD46, EPS8L3, CBFA2T2, EPB41L5, POLG, MAX, TSC1, JMJD1C, RAB27A, MRPS16, C12orf57, ALPL, TAGLN, TNNI3, OPRD1, GBA2, LARP6, PRLR, LAMP2, TRIM29, RPLP2, NOBOX, RBM10, NF1, PSMB8, MAN2B1, SERAC1, TLE4, RIN2, ABCA6, CTCF, COL5A1, MPV17, ITLN1, HIPK2, NNAT, PTPN6, LDLRAP1, PTAFR, AIF1, CXCR4, PAWR, DNAJC19, PCBD1, HPS5, JUN, PSPH, SMC3, ABCD1, TRPS1, ITPR1, HSP90AB1, PIGL, PORCN, PSMC6, FZD5, ASAH1, CEP57, P2RY1, EFEMP2, RAB11B, DYNC1H1, TMF1, ENG, SELE, SMO, PRMT2, CACNA1A, PEX12, DNAJC6, COG5, STK11, RNF113A, APOA1, AASDHPPT, MED12, ANAPC2, KHSRP, ATP1B2, CNKSR2, CYFIP1, PRELID1, MYC, TMPRSS4, COMT, BDKRB2, PTGS2, CAPN1, GABRA6, NEK8, HES5, MTHFR, RBBP8, CBLL1, ITGB7, ALDH3B1, HGF, RPL35A, IL17RD, HLA-E, ASCL1, PLSCR1, PLN, EIF2AK3, MYH9, IFITM5, NT5C2, PIGT, CTR9, ARHGAP24, TMEM67, GAD2, APCS, NONO, SLC25A24, CTLA4, ALS2CL, RPS6KA6, RACGAP1, DACT1, SIL1, USH2A, KL, AP4S1, SPN, POT1, ACTB, HACE1, ACTL6A, ENPP1, ZBTB20, ATR, CCL23, DHX37, MME, PAK1, MTA1, CHRM3, USF2, OR4D11, ATXN3, CYP26B1, GNL3L, TOMM22, PSMC2, TRIM46, NRP1, SSNA1, RPS19, KLF4, BCL3, GBA1, DDX54, P2RY12, PQBP1, ZDHHC2, RAN, CLPB, ISG15, IL1B, TSPAN6, ACTG1, AGTR2, MAPRE2, WNT10A, SCO1, EFNB1, IL4R, APAF1, CLEC4G, KATNAL1, RGS2, PIK3R5, GRM4, MESP2, CA4, ALG13, NELL1, SLC26A5, TBX20, HLA-DPB1, RPS26, OXCT1, HCFC1, CD200, VCY, FBLN1, RNF43, SYVN1, LARS2, DNM2, COL7A1, HSPA8, NDUFS1, KCNJ10, MKS1, IQSEC2, FEZ1, TXNRD2, RPS3A, ADAM17, GJB1, PDK1, RPS24, PROS1, MGMT, SAMSN1, PLA2G2D, PTPRO, PTGS1, CCL3, PRKAG1, SLC5A6, CNOT2, BAK1, XRCC5, ITGA2, CSPP1, HOXB1, PDGFRB, BRAF, SH3TC2, MRAS, RAB13, CDK5RAP1, SOS1, MEF2C, BMP5, GAS1, ARHGAP21, RGS3, FANCD2, TCF7L2, SLC25A11, OXTR, SBDS, LRRK2, RTTN, NOL3, PTGFR, YES1, MSX2, LIF, COL6A2, CXCL11, SH2B1, DCTN4, INPP5F, DKC1, PDGFC, TPM1, MAPKAPK5, IL1RAPL1, PITX2, CD86, IGF1R, ITGA3, DYNC2LI1, DPH1, FOXP3, SERPING1, CIDEC, RBBP4, FBXO22, MAGED2, OR5T3, FBXO11, PPP3CB, POLR1C, LMOD3, SULT1A1, CASK, NFASC, RPL11, FBXO5, CHST11, RBM22, TLR4, GBX2, C4BPB, PTCH2, RAB1A, CEL, PSEN1, SLC23A2, NDUFS5, ATP6V1C1, FAM50A, SLC17A5, NFKB1, ALDOB, VGLL2, LAMP3, EDAR, PIK3R1, PTPN23, SLC9D1, SNX3, RTEL1, SET, FBXW11, HMGA2, ZNF141, BCL11B, WDR73, NOS1, PASK, CAPN3, PAM, F7, HDAC6, HCCS, SUZ12, SIX3, ANTXR1, FANCG, PHYH, CD247, CACNG5, MRPL12, EIF2S3, CDCA7, HNF4A, KRT6A, BGLAP, TMOD3, B4GALT7, PIP5K1C, CCNB1, DCHS1, ITPR2, TBP, MYH6, USP24, MRPS27, ADPGK, HOXD4, CEP290, SRC, TGFB3, RPL34, ZIC2, CCL4, VANGL2, SMAD7, TRNT1, PRTN3, TAT, TAX1BP1, RPS6KB1, XYLT1, SPRED1, ELMO2, OR10J1, ARHGEF18, SLC39A3, MECP2, LY96, TP53RK, MYH3, SLC2A3, SPPL2B, NHERF1, FADD, BAD, HLA-F, CDT1, OR52N2, PFDN5, SETX, HDAC4, MPI, VCL, VEGFA, TBC1D22A, WIPF1, HLA-A, MAF, SEH1L, SOD1, ANXA6, NDUFS7, COG6, ATRX, SVIL, NPM1, NF2, ANGPT2, FOXRED1, ENPP2, DYSF, ANAPC1, PI4K2B, PTPN11, RECQL, SMARCE1, BTRC, CANX, RPL10, FGFR3, HYCC1, IKBKG, HMMR, L1CAM, STXBP1, YWHAE, RFXAP, SFRP1, PROK2, ZBTB7B, HOXD8, HSPA1A, MFHAS1, CYFIP2, SOCS5, IDH3B, YIF1B, CCL13, IGHMBP2, ABCG8, PMM2, SART3, PRKACB, ETV7, SLC35D1, PPP1R11, ADIPOQ, APC, CAPNS1, ORMDL3, NOL8, TGFBR2, ACTN4, IDH3A, COLEC11, TRPV6, RELN, ATP6V1H, CHRNG, ARRB2, ALOX5AP, ITGB2, PON2, TMEM38A, HGD, IRS2, CRTAP, CAD, TSFM, NDUFB6, ERCC4, NAGK, VPS11, STAU1, MAPK1, STX19, STAM, CBLB, HSF1, SH2D1A, OSGEP, NAT8, SEMA5B, KCNAB2, C14orf39, PEPD, PSMA2, RCOR2, SRA1, SLC6A11, UBE2J1, STAC3, EIF4H, DHX38, SRY, WRN, HSD11B2, SIRT1, IL12A, SMG7, SATB2, S100A8, IRF6, MDH1, APOC1, TRIM5, NCAPG2, ATP1A1, SLC4A8, PIK3CA, INHBB, GSPT1, FERRY3, ATF6, TLR9, MYH7, HEY1, TRPV2, CDKL5, LDB3, SOX4, PRKACA, IFIH1, PIGY, PLK1, ITGA1, CBFB, TPX2, BAG3, NSD1, TNFRSF14, S100A9, KRT17, HLA-DQB2, LBR, C1QBP, WNT2, TYK2, KRT18, RYR1, UGT8, FTL, STS, PDE6G, PRKAB1, CRKL, AIP, RPS27A, PTS, TLR7, JAK2, RPS13, ACSS2, PACS1, CD4, SLC35A2, GATA1, PPP1R9A, ATF7IP, ACTN2, GNA11, MAPKAP1, TRIP13, LMNA, SERPINI1, KRAS, WWOX, YWHAG, RUVBL1, NUP62, CALM1, DYNLT1, GNAS, PGM5, SLC3A1, TNFRSF13C, CENPH, KLC2, PSMA7, RHBDD2, CFHR1, BCL2, GMPPA, GABRA5, GABRE, PEX10, GLRX, IFT172, RPA2, TRIM37, ATXN1, CUL4B, NCOR1, IL6ST, VHL, PLP1, DYNC2H1, RORA, PRKRA, ABL1, TUBGCP6, BICD1, ABCE1, SLC34A3, OR8B12, KIF11, ALKBH1, MAPK9, PSMB4, LRFN4, SOSTDC1, CLEC4A, TRIM8, COL1A2, FLNA, ITGA6, HTR2A, SRF, ATP6V1E1, RNF6, FOXC2, CCND2, SPAG1, CD79B, SUPT3H, CTDP1, MED25, PPARA, GAMT, ATP2B1, IL18, ATP6V1A, PPP3CC, NOS3, SUOX, PDCL3, EHD2, LYN, PIGG, PIK3CG, TP53, SLC15A1, AK5, SEMA4A, UBQLN1, GATA4, NOG, GLT8D1, PLOD2, MRPS2, PSMD9, PIAS4, SLC6A9, SHROOM4, ALX3, FGF18, GATM, TSEN54, RPS7, PTTG1, HEMK2, KLF1, ARHGEF9, ATG4D, FASTKD2, ACACB, APH1B, DERA, BBS2, CCAR1, CD80, LIMA1, SIN3B, KCNG2, TMSB4X, MOCS1, ARID1A, STAT3, WAS, PPP2CA, ZAP70, DOCK6, TP53BP1, DPH5, MAPK8IP2, IDH1, PHF12, ENTPD6, PLA2G2A, TBXA2R, DPF2, LHX4, STAG2, PSMC3, EXOSC2, SERP1, APOC2, MYOD1, BMF, CHMP4C, SOX15, HLA-DPA1, NIPBL, RPL27, KCNH6, SPP1, NFE2L2, SULT2B1, FKBP14, TGFB1, MAN1B1, TGDS, ALOX15, FGA, UBE3B, TAF12, AKT1, GSTP1, NUS1, NDUFA10, CD19, TGFBR1, DNAI2, ATP6V1B2, PLXNA3, ASCC1, CIC, CLTC, DNAJA4, CYB5R3, PTPN22, STYX, PFN4, KCNJ2, CD74, RAPSN, FBN1, IL16, P2RX2, ARX, ULK1, MCL1, PPM1F, SREBF2, WBP2, PER2, OR2W3, RHBDD1, SMARCA2, ZNF81, SEMA6D, SPRR1B, SRD5A2, LRP3, PSMD12, PDP2, RPS28, TREX1, PLCB1, OR52I1, PKP1, LPA, SFPQ, IKBKE, SLC12A6, CD47, ITPR3, SLC25A4, HRAS, OAZ1, HSD11B1, GLI3, ODAD4, PEX7, ST3GAL1, IKBKB, IBSP, GSTT2, GTSE1, IPO4, TNFRSF13B, RPL13A, LAG3, EXOSC9, RP9, NID2, IFT54, KPTN, JUP, TNFSF4, LRTM1, UNC5B, PRKCI, RIPK2, RPS3, ACADS, DDX19A, SKI, NPTN, STX16, INPP5B, RAB23, KCNN1, NPR1, SYT7, COL6A1, DNM1L, PIK3CD, KRTAP10-6, PAK3, CCBE1, VAMP1, HTRA1, SCN1B, ABCA1, SEMG1, CD2AP, SRD5A1, RAB8B, HLA-DQB1, F2RL3, IL33, CKLF, ATP6AP2, PHLDB1, RHOB, GM2A, KLRD1, GABRD, CCL21, RPL28, CIITA, IFNA7, C9orf72, CTSB, SLC25A19, PDGFA, WDR19, INS, PIK3C3, SLC5A5, WFS1, LRP1, PSMC1, HLA-DQA2, OAS2, FREM2, LARP7, LAPTM5, TRAPPC3, RPS6KA3, CEACAM6, TRPM4, NDUFB11, PDK2, TAOK1, PSMB9, IRF3, SFRP2, TRUB2, SLC25A12, RYK, STAT1, PDGFB, SNX10, KIF1B, SH3KBP1, ST3GAL5, TNKS, U2AF1, RAC1, RYR2, ZC3H12A, MSH2, CRADD, MYL2, PINK1, RNASE2, NMB, CCL19, ACHE, ASGR1, GAL3ST3, SCNN1B, SOX10, RAD1, NSUN4, RASGRP3, SMCHD1, GZMA, MVK, GPR137, TRIAP1, PYCR1, PSMD10, OTX2, CAV3, TNRC6C, IL18RAP, CBL, XRCC6, ACTL6B, FUT7, CAMTA1, DLX4, LY6G6D, NRAS, ST3GAL3, TMOD4, PPM1A, SYP, GCH1, TAOK2, NR1H4, IFT52, TPRKB, POLA1, HCRT, DLL1, IFNAR1, ATP6V1B1, AGL, PLEK, MAPK3, TNFRSF10A, SNX25, AQP10, KEAP1, UBE2N, ABCA4, IRF1, PSD4, TLR2, NCSTN, NSUN2, RGS4, MAB21L1, CDKN2B, PPP1R8, IL12RB1, PSMB6, CLN3, FAM20C, NEK2, DPY19L2, IFNG, BLM, GLI1, TF, HSPD1, PRKAA1, GSS, MYOG, NUP98, MAN2A1, NR3C1, WDR35, ITGB3, GPD1L, USP33, CBX5, MGAT5, PIGB, DDIT4, SMURF2, P2RX5, RAB33B, DCTN1, FKRP, OPN3, GRN, DUSP22, RPS29, ANXA7, IMPACT, PLOD3, CYP17A1, AMFR, LAMB2, IRAK1, RAD51, SNX1, SIRT2, CABP4, ID2, LMAN1, PPP2CB, PSMB3, LEMD3, ZNF365, CLCN4, EPHX1, ADAMTS1, BMPR1A, CD38, STXBP3, TRPV1, HLA-DRB1, VIL1, GPR35, FABP1, MDK, DPP9, DLAT, MX2, PEX3, TRAM2, NPLOC4, PGM3, FGF3, RBM8A, TAF6, GPC4, CLASP1, RAF1, NKX2-6, BCL2L1, PVR, FLCN, TMTC4, SLC6A1, SDHD, C1S, ATG12, LETM1, RIF1, TRIM21, APP, NFIB, BMX, FOXC1, PPP3CA, F13A1, EZH2, ERCC2, NTSR1, PIGQ, KCNN4, PSMD2, RELA, SEMA7A, OBSL1, ACAA1, ARSG, PAXIP1, SLC5A3, TTR, TASP1, PEX14, G6PD, SRI, SPOCD1, ATP2A2, POMGNT1, ACTR10, TRPC4, EIF2B4, LAMB3, C3, WDFY3, MYO1G, AZU1, PAPSS2, HIP1R, AQP1, PDPK1, CAV1, TRPV4, DHDH, PSAP, PPP1R3E, IL12RB2, TIMELESS, GLP1R, YWHAH, PEX11B, SCD, MINPP1, VAMP8, TIAM1, DDOST, PARP9, FURIN, GDF3, BMPR2, SLC35C1, TOR1A, KIF7, KIF3B, HRH1, WNT10B, CCL3L1, NOTCH2, GSK3B, RGN, ALS2, COL4A1, SLC9A9, UNC13A, OBSCN, EP400, BBS9, EDA, CD99L2, DMXL2, ARL3, SLC39A13, PYCARD, ARFIP1, MKKS, MAD2L2, SLC12A9, PPP2R3C, ZSWIM6, AMIGO1, TIMM9, PTK2B, USP7, TAF9, AACS, VAMP2, AP3B1, GNAT1, DVL1, CDC6, PCBD2, CBR4, GUCA2A, HEY2, SFTPD, DPM2, SERPINH1, NVL, HIC1, NRXN2, LRP12, HMGA1, AP4M1, LRPAP1, PSMD6, ETV6, KREMEN1, AEBP1, PEX6, DGCR2, PTK6, PXN, ACAT2, TFB1M, MYO1A, CDC25C, STXBP2, ATP8B1, DCUN1D2, SLC16A2, PPP1R10, PPP3R1, PSME1, POLG2, IGFBP5, ECM1, GPC3, CCL5, KCNJ5, IGLL1, DYRK1A, POLR2L, PTEN, RERE, RFC4, MTFMT, MTCP1, CCR2, AVPR1A, TUBA1A, FGD2, TRIP11, CCR1
